Paper: PMC4655955
Source: Rummagene, which extracts columns of genes from supplementary tables. Genes are given as human symbols even where the study used another organism, and not in the table's order.

Column: ott-8-3415.nxml--Gene
Caption: a change in expression for a panel of 14 genes between the ER/PR-positive/negative group (**Table 3**)  Gene differentially expressed in the blood of TNBC patients versus that of ER/PR+ patientsIL10RBIFNA2CXCL13IL17CIL17FIL13CCL26CSF2IL3OSMIL1AIL16IL5RATNFSF13
Genes (14): CCL26, CSF2, CXCL13, IFNA2, IL10RB, IL13, IL16, IL17C, IL17F, IL1A, IL3, IL5RA, OSM, TNFSF13
